Paper: PMC11725230
Source: Rummagene, which extracts columns of genes from supplementary tables. Genes are given as human symbols even where the study used another organism, and not in the table's order.

Column: v1.xml-Table_1-Target
Genes (14): ADAMTS5, CD19, CD274, CD40LG, CTLA4, CXCR4, ERBB2, IL17A, IL1A, IL21, IL6R, MRC1, TNFRSF17, TNFRSF1A
